Paper: PMC9822106 (part 45 of 178)
Source: Rummagene, which extracts columns of genes from supplementary tables. Genes are given as human symbols even where the study used another organism, and not in the table's order.

Column: pcbi.1010761.s009.xlsx-Endo_GEMs-V5027
Genes (22): RASSF4, AGAP4, CCDC141, KLHL15, PMS1, NR4A1, CDKN3, DDX51, DGKQ, PRKCQ, FPR1, ITPK1, SMAD9, ID4, HSPB1, C6orf47, OLR1, ZBTB32, SCG5, PLCL2, S100A9, TNFRSF8

Column: pcbi.1010761.s009.xlsx-Endo_GEMs-V5028
Genes (25): ST8SIA4, ZNF793, DPT, SGPP1, HHEX, DOP1A, THBS2, ABCA4, MFAP5, CMKLR1, SEMA4A, CNOT10, NPIPB5, RBP7, TUBB, LYSMD3, ALDH1A1, CD36, ATF7IP2, CLDN11, PDE4DIP, OLFML3, P4HTM, FCHO1, CXorf38

Column: pcbi.1010761.s009.xlsx-Endo_GEMs-V5029
Genes (24): LRIG1, HSDL1, ZNF678, ZFAT, EMP2, ZNF784, HERC3, SPON2, RGPD5, CEP78, LPCAT1, SNTB1, HAVCR2, CLK4, ID1, TCAP, ST3GAL5, DTX3, NBPF12, MCM3AP, OVOL1, MMP19, CXCL9, PTGES

Column: pcbi.1010761.s009.xlsx-Endo_GEMs-V5030
Genes (26): TNFAIP6, WDR83, CPEB4, GNG7, MACIR, TNFRSF25, ZNF182, PROCA1, ACTR3B, FCGR1A, MSLN, PLA2G6, TTBK2, TMEM40, ZNF257, ARHGAP24, HMGCR, LILRA5, CD83, PIP4P2, ZNF101, GPAT3, IER3, CFL2, ZNF865, IRAG1

Column: pcbi.1010761.s009.xlsx-Endo_GEMs-V5031
Genes (26): PDE12, TRAPPC5, DOP1A, CTSO, CEP192, CD68, PTGDS, CEP126, CTSV, IRF2BP2, KCNK5, CENPV, NCALD, ATP8A1, APBB3, PLXNC1, SLC24A1, ZNF77, BCLAF3, ARID3B, ZNF75D, GAB2, LAX1, LRRC69, PGGHG, LDLRAP1

Column: pcbi.1010761.s009.xlsx-Endo_GEMs-V5032
Genes (26): RFLNB, CFD, FAM167B, TFCP2, CEP57, WASHC2C, CCDC102B, RBM45, OLFM2, ACP5, PI3, ULK2, PAGE2, DLEU7, DCAF5, ABHD15, MR1, SLC11A1, PGD, PLCG2, CEACAM21, TTC32, ZNF302, SEZ6, BRPF3, TSGA10

Column: pcbi.1010761.s009.xlsx-Endo_GEMs-V5033
Genes (25): SEMA4F, ALS2, RETN, PATJ, DOCK10, BORCS5, IL17RA, GPALPP1, GAPDH, CSTA, LUM, NOCT, NCOA2, ETV7, PIGM, TRAF6, ST6GALNAC3, EBI3, TRAT1, GPBAR1, PAEP, BNIP3L, SMIM5, DUSP16, RNF169

Column: pcbi.1010761.s009.xlsx-Endo_GEMs-V5034
Genes (24): GNL3L, ZNF18, BRCC3, CA11, MLYCD, NR4A2, ZNF792, FANK1, KLF16, RTP4, HARBI1, MICAL1, ZNF333, GSTM3, AK5, PGGT1B, TRIM46, RBM47, MRE11, MAGIX, MROH1, CCL28, MEST, BBC3

Column: pcbi.1010761.s009.xlsx-Endo_GEMs-V5035
Genes (24): GSE1, OMD, RUNX1, RND1, TDRD7, MAL2, TWIST2, RRP12, SNX30, PHKA2, CCNB1, ZNF641, TOX2, MMP12, GATA3, OXSR1, TYMS, NAF1, CXorf65, RASGRP3, PHLDA1, SERPINA1, MRGPRF, LMTK1

Column: pcbi.1010761.s009.xlsx-Endo_GEMs-V5036
Genes (24): CHIC1, SHLD2, DPP4, SRGAP3, ZNF274, FGL2, ELF3, ANKDD1A, CD52, ZNF671, GEM, NUAK2, ASAH1, NBPF19, ARAP1, TIGD1, VILL, RFTN1, C2, HOXB3, STMN1, GCLM, DBT, SNIP1

Column: pcbi.1010761.s009.xlsx-Endo_GEMs-V5037
Genes (23): ACSF3, SLX1A, FBLN2, RBP1, SYS1, PAQR7, MZB1, ODAD3, LOXL1, SNAI2, MAGEE1, ARMC5, PLAGL2, EMILIN2, STEAP2, PLEKHM1, CLDN7, S100P, BCL2A1, INPPL1, CEBPD, PLEKHH2, UBE3D

Column: pcbi.1010761.s009.xlsx-Endo_GEMs-V5038
Genes (25): VPS33B, KLRF1, NUP43, XPO6, CD28, GCNT1, F8, H2AC25, RAB12, SCAMP4, GPR82, ASPN, ABCA4, LIN7A, UBXN11, KRT15, CCDC152, SUSD1, SLC46A3, ATP11B, NSUN6, TESPA1, CCDC141, NREP, PGAP6

Column: pcbi.1010761.s009.xlsx-Endo_GEMs-V5039
Genes (25): TENT5C, GPRIN3, FAXDC2, FAM117B, HLX, CAMTA2, IGF2, ZNF573, TRIB3, MXD1, CMKLR1, SNED1, ZNF420, MR1, ELN, TBC1D5, RNGTT, HS3ST3B1, DCAF16, MAML3, PHKG1, CBX4, ESCO1, NPL, RRN3

Column: pcbi.1010761.s009.xlsx-Endo_GEMs-V5040
Genes (23): PAQR6, CES1, JADE1, TMEM176B, NEK9, PAQR3, LINS1, CDHR3, ZNF28, ZNF468, HECTD4, NAP1L3, PDZD4, ZNF546, CAMK1, FUT4, SULF1, GGA3, MKI67, ALDH3B1, PCLAF, EMB, LSR

Column: pcbi.1010761.s009.xlsx-Endo_GEMs-V5041
Genes (24): NCALD, ELF4, TUBGCP5, MYBL1, LPAR2, YJEFN3, POU5F2, CSF2RA, FBF1, ANKRD13A, VWA5A, MRPL53, CD226, ZNF726, SPRR2B, SMKR1, CST3, VPS13B, ALG11, FBRSL1, CAPS, ALDH1A1, GNA15, SUCO

Column: pcbi.1010761.s009.xlsx-Endo_GEMs-V5042
Genes (23): NSUN5, FAM117A, ATP6V1E2, LDLR, TRIQK, CD79B, IRAK2, ADGRG1, ANKRD49, CP, SMCO4, RNF14, ZNF780B, CYB5R5, PTER, TRAPPC14, TET3, ZFAT, SPP1, CCR7, GSDMB, NAPB, SPI1

Column: pcbi.1010761.s009.xlsx-Endo_GEMs-V5043
Genes (22): PTHLH, RAB24, RRAD, CIDEB, ZNF526, ARMH1, MINDY1, FBLN7, MAL, DCAF15, SLC7A7, XYLT1, PDGFRB, NFKBIA, SLCO2B1, PXYLP1, EEIG2, JAK2, FIZ1, OLFML2B, VNN1, PRDM15

Column: pcbi.1010761.s009.xlsx-Endo_GEMs-V5044
Genes (21): SYT11, CALHM6, S100Z, PMS1, ZNF784, ZNF586, CFD, PI3, STC2, ZNF417, IKZF5, CENPF, RRM2, GALNT6, ITPR1, ATXN7, LAMC2, SMIM5, RPS6KA4, SENP1, LRIF1

Column: pcbi.1010761.s009.xlsx-Endo_GEMs-V5045
Genes (25): C1QB, GALC, TMEM120B, DRAXIN, SPRR3, DPP4, DGCR6, KIF21A, DTX3, PPP3R1, HTT, DDHD1, NOSTRIN, MSMB, PDPN, CAPN10, MIA2, OTUD7A, ACACB, CCL13, S100A7, LILRA1, LY6K, CHN1, SERPINB8

Column: pcbi.1010761.s009.xlsx-Endo_GEMs-V5046
Genes (27): CTSO, CHRNB1, LGALS7B, KLHL6, AKAP8, PATJ, SCN3B, C5orf63, ELN, IL1RAP, LCOR, VPS54, GCHFR, ANGPTL4, VSTM1, NCF4, BNC2, SWSAP1, SORT1, NBPF9, SH2D1B, GZMA, PLXND1, RUBCN, MAP3K5, CCL20, CPM

Column: pcbi.1010761.s009.xlsx-Endo_GEMs-V5047
Genes (21): GDF11, GOLGA8B, HASPIN, BEND7, CABP4, SIMC1, KDM3A, L3MBTL4, BCDIN3D, NEK4, ZNF354B, SLCO4A1, CX3CR1, KAT2B, ADAT2, APOOL, HACD1, FMNL3, ARAP3, POLH, SPOCK2

Column: pcbi.1010761.s009.xlsx-Endo_GEMs-V5048
Genes (25): LGALS1, RPS6KA5, ZBED6, MYO15B, SLC7A7, CMTR1, AKAP8, GPR35, ICOS, CARD11, SLC4A8, ULK4, MSMB, MOSPD2, SPIN4, ZMYM5, ATG16L1, RAB8B, TMT1A, TENT5A, TNFRSF4, RHOU, BTK, C5AR2, GCH1

Column: pcbi.1010761.s009.xlsx-Endo_GEMs-V5049
Genes (27): FCER1G, THBS2, NTRK1, UTF1, GPR82, TCAF2, BMAL1, AJM1, LAG3, ASPHD2, S100A12, CYP1B1, TMEM62, ZBTB2, DAPK1, CEP162, DENND11, HARBI1, ZNF181, LRFN1, TSPYL4, SLC25A30, ACSS1, SH2D2A, CEP192, SLC8A1, ARAP2

Column: pcbi.1010761.s009.xlsx-Endo_GEMs-V5050
Genes (25): KCTD21, CEBPA, ZNF280C, KLHL21, CES1, RPAP2, SPRR2D, UNC13D, CGAS, ZNF75D, B3GALT4, OASL, PTPRJ, HYPK, TRAT1, SNAI1, PTHLH, MMP9, ZNF775, ZNF844, CRYAB, LGALS7, KDM4C, GPRASP1, ICOSLG

Column: pcbi.1010761.s009.xlsx-Endo_GEMs-V5051
Genes (23): ABCA2, CDKN2A, CCL11, PHAF1, NLRX1, HFE, S100A8, KRT6A, RASSF2, IFFO1, NEK9, IL1R1, TOGARAM2, ARL17A, HCAR3, CD300LB, LCN2, CLASP1, AQP9, ICE2, GZMA, SCN3B, BLM

Column: pcbi.1010761.s009.xlsx-Endo_GEMs-V5052
Genes (23): CXCL6, FURIN, MCPH1, DIO2, OLFML3, CHI3L2, INPP5F, ZNF738, CXCL1, COL17A1, RBBP5, SNCG, RAB33B, WDR27, LRCOL1, SOCS7, EGR2, PRKACB, VSTM1, IPMK, IL33, H4C16, CCL3L3

Column: pcbi.1010761.s009.xlsx-Endo_GEMs-V5053
Genes (19): STK32C, TRPM2, TMEM143, SH3BGRL2, CLIC5, PDK4, TPRN, TPCN1, ZNF143, PCSK5, FUT4, THAP6, ARL11, HYPK, HGF, HDAC9, ARHGEF26, SULF1, NCALD

Column: pcbi.1010761.s009.xlsx-Endo_GEMs-V5054
Genes (24): TNF, BRCC3, RELL2, KRT16, CTSV, LAIR1, FAM110A, NRP1, IL1R1, MRGPRF, MYB, CXCR3, FGFBP2, ABCA4, KCNA3, LRP2BP, S100A6, IL33, ZNF654, CD28, ZNF467, FAM25A, TGFBR1, ZDHHC18

Column: pcbi.1010761.s009.xlsx-Endo_GEMs-V5055
Genes (21): ZNF76, TTPAL, VPS9D1, LY9, CLEC11A, PLEK, GPANK1, INPP5A, OSTM1, COXFA4L2, KCNK6, ZNF785, SLC15A4, STK38L, IRF2BPL, KLHL2, TAS2R4, ADHFE1, LRRC69, CCL20, ARAP2

Column: pcbi.1010761.s009.xlsx-Endo_GEMs-V5056
Genes (24): MUC16, CALML5, TAGLN, LCAT, MFSD8, ZBTB48, PRKAB2, NOP9, ZNF251, CYB5D1, PLK1, NBPF15, ZNF280C, KRTDAP, DSC2, NOTCH2, SFMBT2, PDE4DIP, CD300E, ZNF773, DMXL2, AGER, ZNF524, TOP2A

Column: pcbi.1010761.s009.xlsx-Endo_GEMs-V5057
Genes (23): PDE6B, HSPB8, RASSF3, RUNX3, SENP3, GAB1, SNED1, ZNF865, FBXO44, PRXL2A, CXCL12, S100A4, STS, JAM2, KLHDC7B, PMS1, FIZ1, ALPL, MAP3K5, OGG1, TMEM260, LRCOL1, TEPSIN

Column: pcbi.1010761.s009.xlsx-Endo_GEMs-V5058
Genes (22): WDR5B, TSPAN1, SHLD1, GNG2, APLN, HP, ULK2, ZNF280B, FOXJ3, BCL2A1, VIPR1, FN1, PPP1R3E, RCN3, SEMA6B, STAM, CLEC4G, PATZ1, EGR3, UBE2C, LAG3, CLDN10

Column: pcbi.1010761.s009.xlsx-Endo_GEMs-V5059
Genes (22): PGPEP1, PAQR8, ENGASE, NBPF9, KLF5, CYYR1, SSX2IP, ZNF839, OSCAR, VWF, CHM, ZNF212, ABCA2, EBI3, C1R, COL12A1, MFAP4, STXBP2, HIPK1, S100A9, PDK3, CXCL5

Column: pcbi.1010761.s009.xlsx-Endo_GEMs-V5060
Genes (24): ZNF211, DYRK1B, FBXO42, DIPK2A, AXL, SLC2A13, CHCHD6, ST3GAL5, FAM193A, TOP2A, UBN2, CCDC9, TFPI2, ZBTB40, BBS9, P4HTM, PPBP, SOX2, FGFBP1, FMO4, KLF11, WNT5A, FAM117B, ARHGAP35

Column: pcbi.1010761.s009.xlsx-Endo_GEMs-V5061
Genes (25): VCPIP1, SPIB, CDADC1, MMS22L, ZNF845, CLDN15, DNAAF9, AOPEP, PDGFRL, ARMC2, TNNT1, DMGDH, SAA2, FBXO38, ABRAXAS1, LIMK1, EME2, LILRB2, TTC21A, SERINC2, PABPC3, SLC2A11, AP1G1, RREB1, TRIM14

Column: pcbi.1010761.s009.xlsx-Endo_GEMs-V5062
Genes (25): KRT17, FCGR3A, BATF, CMTM4, MMP25, CCDC126, C1orf162, TMEM63A, RCSD1, IL1R1, ZNF347, SOCS1, PROCA1, TDRD7, PYGL, FMOD, SDC1, FRZB, SLFN11, CYTH3, FCGR2A, H2AC8, SLC11A1, FPR3, PDE7A

Column: pcbi.1010761.s009.xlsx-Endo_GEMs-V5063
Genes (21): CARNMT1, ZNF589, ZNF2, KRT7, ZNF419, ZFYVE26, SLFN12L, FAM8A1, BTBD9, TCAP, INPP4B, TACC3, LST1, ALPK1, SERPINB5, BBS2, SAMSN1, RFX2, SWAP70, KRT16, ZNF420

Column: pcbi.1010761.s009.xlsx-Endo_GEMs-V5064
Genes (20): CCDC191, ZNF487, PHAF1, RTN1, CEACAM4, ECM1, MCTP2, HTRA3, INAFM2, ZNF624, EPHA4, OXR1, APOBEC3G, STIM1, H4C16, CBFA2T3, METTL8, LST1, SLC35E2B, ETFDH

Column: pcbi.1010761.s009.xlsx-Endo_GEMs-V5065
Genes (24): RASSF2, ZNF296, NAIF1, NEDD1, WASHC2C, ANKRD36B, TLR1, ZNF333, ZNF684, EIF3C, C19orf33, BMI1, KYNU, CAMKK2, ALDH2, EGFL6, GPA33, H2BC15, LIN37, ACKR4, ATP11A, MTM1, RCN3, RASGEF1B

Column: pcbi.1010761.s009.xlsx-Endo_GEMs-V5066
Genes (20): ZBTB24, PTCRA, SOCS2, ZNF700, DOCK11, UBASH3A, RPL3, FPR1, MSI2, SLC35E2B, ACTB, INHBA, NLRP2, ACKR1, SUSD1, COL14A1, ST3GAL5, ALPK1, WHAMM, ZXDC

Column: pcbi.1010761.s009.xlsx-Endo_GEMs-V5067
Genes (24): CLEC4A, UBAP1L, TMOD1, NBPF10, BTN3A1, KIF13B, ZNF266, ZNF141, DYRK2, SERP2, CDAN1, ZNF605, LILRA5, LDLR, SIPA1L1, TAS2R14, SETBP1, CLIC3, MROH8, KLHL12, NAPB, CDA, FHL3, CAPN10

Column: pcbi.1010761.s009.xlsx-Endo_GEMs-V5068
Genes (26): H4C8, DENND4C, PAPPA, SP140, BATF, EPHB6, SPON1, MITF, ZNF597, NAP1L2, S1PR3, CA11, MMP25, H2AC8, MYOM2, MYL1, PRKCB, FHIP1B, THAP1, FEM1C, RNF111, ALPL, KDM1B, ADAMTS10, IFIT2, LIN7A

Column: pcbi.1010761.s009.xlsx-Endo_GEMs-V5069
Genes (24): NTS, HSF4, ARMC7, CLEC7A, TCFL5, TGFBI, AUTS2, MPZL3, SNAI2, TCP11L2, JAKMIP1, KRTDAP, MMP9, C1orf162, KLF4, NEU3, CRLF3, CRYAB, DGKA, ABHD10, ZNF740, DENND11, KIF2A, TTC31

Column: pcbi.1010761.s009.xlsx-Endo_GEMs-V5070
Genes (26): C1orf162, ZNF383, RCSD1, ENTPD1, ZNF761, RNASE7, WDFY2, SAXO6, SLC6A16, CRISPLD2, MEOX1, MXRA5, COL7A1, ZNF765, IL36G, NCOA3, C10orf95, CYBRD1, TNFRSF13C, IL12RB2, CRABP2, CDK19, KDM2B, GREM1, SLC2A1, MSC

Column: pcbi.1010761.s009.xlsx-Endo_GEMs-V5071
Genes (20): CTDSPL2, ARHGEF37, ULK3, RCAN2, RPUSD2, NOMO3, PTGS1, DEGS2, HEATR5B, TMT1A, SPATA13, WNT2, PDZD4, SIDT2, MPZ, GPX3, CD52, BIRC5, PECR, AKAP8

Column: pcbi.1010761.s009.xlsx-Endo_GEMs-V5072
Genes (25): PPP1R3E, CGAS, EGLN3, MILR1, PHLPP2, ADA2, LRP2BP, KRT16, SRPX, KDM6B, FOSB, TRMO, SP2, GSE1, MGST1, AXL, AMTN, OPRM1, ZNF75D, NPAT, CYGB, YJEFN3, SLC36A1, CHN2, PRPF18

Column: pcbi.1010761.s009.xlsx-Endo_GEMs-V5073
Genes (18): PLCL1, RASSF4, TESC, CDK6, HAUS3, C19orf33, CENPW, PRKACB, MT1M, CHRNE, ZBTB37, CD27, RND1, EFNA5, HDAC10, S100A2, ZNF419, LRRC8D

Column: pcbi.1010761.s009.xlsx-Endo_GEMs-V5074
Genes (25): H2BC21, GADD45G, SYTL3, NKRF, BATF3, VCAN, GMFB, MPZL3, ZNF646, REL, SYP, SOX17, ZAP70, RPP21, FBLN5, RAP1GAP2, ZNF784, CYYR1, MYLIP, CA2, BBS2, ADRB2, SMAD9, THSD1, URGCP

Column: pcbi.1010761.s009.xlsx-Endo_GEMs-V5075
Genes (20): IL7R, FRMD3, SLC26A11, CMPK2, PYROXD2, PDE6G, USP51, ZNF124, ID2, ABI3BP, TRIM52, FOXO4, NBPF11, LAMP3, SRGN, ADA2, NEDD9, ELN, ADGRG1, FMO5

Column: pcbi.1010761.s009.xlsx-Endo_GEMs-V5076
Genes (24): PITPNM1, LCN2, NATD1, CARMIL2, IDO1, JHY, FGD2, IFIT2, CLDN4, MS4A2, CEP192, PFN2, ARL17B, POSTN, CPT1A, UMAD1, JAZF1, HSPA6, PIK3R3, CPE, RGS9, TNFSF4, CPNE5, SAA1

Column: pcbi.1010761.s009.xlsx-Endo_GEMs-V5077
Genes (24): PELI2, ATP10A, IFITM1, DXO, PRR5L, ECHDC2, STK36, SP2, LRRC37A2, PEX1, S100A8, HOXB2, ECM1, MXRA8, STS, MAP3K10, ARNT, ITGA4, JAM2, TRIQK, CDKN2D, ZNF28, ATP7A, SESN3

Column: pcbi.1010761.s009.xlsx-Endo_GEMs-V5078
Genes (26): SPATA2L, SLC25A44, PCSK5, LMTK2, RRP12, POU2F2, PDGFD, CISH, ADAP2, NAPB, RAB12, SLC25A45, ZBTB4, MSMP, KRT6A, EGR3, PROB1, CXorf65, ST3GAL5, POC5, ZNF41, FBLN5, ELMO2, MXRA5, NOD2, TRPV2

Column: pcbi.1010761.s009.xlsx-Endo_GEMs-V5079
Genes (20): HDDC3, HBB, LRP2BP, ITPRIPL1, TLR1, TBL1X, MBD6, NCOR2, SPP1, ABCB7, FLT1, RASA2, SIRPB1, ACTR3B, NINJ2, PLAC9, FFAR2, CENPV, RBKS, SLAMF1

Column: pcbi.1010761.s009.xlsx-Endo_GEMs-V5080
Genes (24): RNF135, GNLY, CRCT1, BTG1, NUSAP1, NIBAN3, DRC2, PRRT2, SLC16A13, GDPD1, CDCA7, XBP1, RNASEK, GSAP, MEST, PHACTR1, SEC24C, LINS1, ZNF234, IL24, CLDN4, IL1B, CCN5, CXCL12

Column: pcbi.1010761.s009.xlsx-Endo_GEMs-V5081
Genes (22): S100A14, GSDMB, DGCR6, PROCA1, FANCB, SEMA4A, GADD45G, AXL, ZNF595, NIBAN3, RFX3, FBXW4, THAP5, TAF1A, ACSF3, MMP1, GPALPP1, TADA2B, CHRNE, EEF1G, ALDH5A1, CEP128

Column: pcbi.1010761.s009.xlsx-Endo_GEMs-V5082
Genes (27): LPL, TIGD1, H3-5, LGALS3BP, MXD1, CENPF, CLEC4G, PGGHG, FGFBP2, MIGA2, KLHL27, FICD, DNMT3A, PMAIP1, ASPM, RNF144B, ZNF707, NPW, METTL18, NRF1, NUDT7, ZNF587B, KDM5D, KRT19, GSPT2, ZNF585B, MVB12B

Column: pcbi.1010761.s009.xlsx-Endo_GEMs-V5083
Genes (16): ZNF879, SLC36A1, HOMER1, CYB561D1, GPX2, EPG5, ZNF101, ENGASE, KCTD18, GPM6B, GNLY, IL23A, PLK1, TMED8, RBM43, DUSP23

Column: pcbi.1010761.s009.xlsx-Endo_GEMs-V5084
Genes (23): ANKRD36, PHLDA1, LMO7, ZBTB49, GZMA, CA11, IGSF8, ZNF548, CCL21, ST8SIA4, SMCR8, LYL1, CYB561D1, ZNF487, FCMR, SDC1, ACRBP, RRN3, PABIR3, SHISAL2A, MROH8, TGFBI, TSGA10

Column: pcbi.1010761.s009.xlsx-Endo_GEMs-V5085
Genes (25): IGHMBP2, ZNF862, CIDEB, ZBTB39, LYRM7, SESN2, SUMO4, ADAMTS5, TDP1, BTN2A1, SENP3, PM20D2, DMXL2, NATD1, H1-4, DRC2, P4HA2, CCNB2, COL6A1, NOTCH2, DNASE1, NUDT19, KLF12, ZNF816, FLT1

Column: pcbi.1010761.s009.xlsx-Endo_GEMs-V5086
Genes (21): PPM1L, G2E3, CCNA2, ZNF318, ASTE1, RARA, VNN2, KIAA0232, PITPNM1, LILRB1, MMP25, FEZ1, HIC2, CCDC136, CD27, CCL3, CMIP, TIRAP, GPR18, GMEB2, IFI44L

Column: pcbi.1010761.s009.xlsx-Endo_GEMs-V5087
Genes (25): CCL11, CKAP2, SH2D2A, AGAP4, RAPGEF6, ZNF461, UBE2C, MBTD1, PHLDA2, GOLGA8Q, BRSK1, IGFBP5, SESN3, COLEC12, GCNT1, OTUD7A, KMT2D, OPN3, MMP25, PHF8, ZMAT1, BMF, SMIM14, CCL4L2, ANKRD36C

Column: pcbi.1010761.s009.xlsx-Endo_GEMs-V5088
Genes (24): IFI27, CXCL16, PCDH1, FXYD2, CX3CR1, SPHK2, TMEM91, MEST, TYMP, HHAT, SULF1, H4C3, AK9, NLRX1, GDPGP1, IKBKE, MIA2, ZSWIM9, ST8SIA1, DCP1B, HMGCR, SOBP, TNFSF13B, ZNF671

Column: pcbi.1010761.s009.xlsx-Endo_GEMs-V5089
Genes (26): PMAIP1, DDX51, RFESD, ZNF320, DUSP2, POFUT2, C12orf76, DIP2B, RIPK2, PHC3, SSBP2, CBFA2T3, MFSD8, FTH1, DDIT3, SLCO2A1, C2CD5, KLHL18, USPL1, CAVIN2, KLRG1, HAMP, EIF5A2, SPINK2, PGAP3, PACSIN1

Column: pcbi.1010761.s009.xlsx-Endo_GEMs-V5090
Genes (26): HDAC10, SLC25A42, ZNF419, LIG4, STK39, DUOX1, BATF, ZNF839, RCN3, GCHFR, ZBTB24, MMAA, RPS3A, KIAA1328, CDK5R1, GSTA1, ANKRD44, BTBD9, MMP11, TMED8, NUDT7, NMB, CSRP2, CD300LB, MAP1A, NCDN

Column: pcbi.1010761.s009.xlsx-Endo_GEMs-V5091
Genes (23): PF4, FAM184B, IKZF3, NR5A2, SDR42E2, RASSF3, ZNF628, GTF2H2C, RBM43, CCDC159, EXOC8, SLC7A7, ZNF253, KLHL21, CEBPB, TRRAP, COXFA4L2, SLC45A3, MAP1LC3B2, BDKRB2, MAD2L1, CLCN5, CD69

Column: pcbi.1010761.s009.xlsx-Endo_GEMs-V5092
Genes (23): KCTD7, PLCE1, ZFYVE28, GDF15, NMB, SRCAP, EPG5, OLFML2A, GFI1, TFRC, BBS9, CKS2, OSBPL7, DNAAF9, TRMT6, SLC4A7, PDZD4, ANKRD42, PLEK, ULK1, IKZF3, PCOLCE, IL6R

Column: pcbi.1010761.s009.xlsx-Endo_GEMs-V5093
Genes (24): CLEC14A, WFDC1, OTUD7B, ARHGAP25, PAPOLG, NCCRP1, UBE2V1, ZSCAN25, TTC13, PRIMPOL, PDE6G, KAT2B, IFI44L, RABL2A, PCID2, MILR1, COL10A1, KRABD2, HLX, ZNF568, EGR1, LINS1, C5AR1, GABBR1

Column: pcbi.1010761.s009.xlsx-Endo_GEMs-V5094
Genes (27): GNG4, LIMK1, CXCL12, VSIG4, LIPE, RASGRP1, ZNF841, KLRG1, APLNR, DDX60, ZSWIM9, PASK, TWIST2, CUL9, TLE1, ADGRE2, ZNF44, MEGF9, GPR137B, CCDC170, CREB5, RBSN, PRF1, NEO1, COG5, FBXO32, USP32

Column: pcbi.1010761.s009.xlsx-Endo_GEMs-V5095
Genes (24): BACH2, CHST2, CSF1R, PDE3B, KRTDAP, FKBP4, ZCCHC7, IL36G, TRIM58, CXCL10, CPA5, ZBTB7B, KLK10, MXRA5, SPMIP4, TP53INP2, ZNF302, COMP, GTF2IRD2, SSBP2, SPIN4, GPRC5A, NOXA1, ZNF563

Column: pcbi.1010761.s009.xlsx-Endo_GEMs-V5096
Genes (26): TTLL4, PIGM, POU2F2, RFESD, ADH7, CLMN, ASGR1, TNFRSF10D, ANKMY1, TCOF1, COG1, ZNF484, SLC7A6, PPBP, ITGB6, ENO3, KCNQ1, GSE1, ZSCAN12, TMEM140, ATR, RASGEF1B, GSR, H2BC15, CCDC180, LRRC7

Column: pcbi.1010761.s009.xlsx-Endo_GEMs-V5097
Genes (24): CFD, SLA, EID3, FAM193A, LY6D, ERO1A, SAA1, MAFF, TSPAN4, USP21, ZNF583, AKAP11, ZNF552, CREB5, KCNQ1, LRRC7, PYGL, PHF8, ZFP90, VCAM1, SH2D3A, NOCT, SULT1C4, PIGN

Column: pcbi.1010761.s009.xlsx-Endo_GEMs-V5098
Genes (24): RASSF7, TTBK2, KLF12, KBTBD8, GMIP, NREP, PDGFRB, ZNF550, TDP1, ACTA1, CAPS, METAP1D, LCAT, VIPR2, PRSS22, CXCL9, TMTC2, ABCA4, APOBEC3A, KLF2, TMEM143, RNASEL, ZNF557, SULT1B1

Column: pcbi.1010761.s009.xlsx-Endo_GEMs-V5099
Genes (22): HAL, ASS1, AKAP5, AGO4, MPZL2, CCDC3, TADA2B, MCOLN2, ZNF426, TCAF2, ZNF507, DENND3, GPR160, VCAN, PLAT, CLSTN3, CCDC146, SLC5A3, TNF, SLC27A2, SOCS3, ST3GAL5

Column: pcbi.1010761.s009.xlsx-Endo_GEMs-V5100
Genes (27): ZNF563, ATP6V1E2, C3orf38, LRP1, ZNF701, MED14, CCL2, ZNF526, CCDC126, TSHZ3, POGK, BLTP2, FOLR2, GMPR, KIAA0586, COL3A1, RCN3, SLC26A11, ZNF14, NCF1, FANCB, VPS13C, STXBP5, RPL7, GALNT6, IGSF6, TRIM58

Column: pcbi.1010761.s009.xlsx-Endo_GEMs-V5101
Genes (17): SLC16A7, PPP1R12B, JUNB, MCF2L2, TOP2A, SLPI, TYROBP, HIP1R, UBXN2B, TBXAS1, FLT1, ZNF273, SMIM1, ARHGEF6, PDCD1, AXL, MPV17L

Column: pcbi.1010761.s009.xlsx-Endo_GEMs-V5102
Genes (24): MSI2, LY6G5C, ECM1, MYLIP, LYPD2, AGER, CLDN10, H2BC5, CD36, PTPN22, RELT, LST1, DAPK2, MYEF2, KBTBD7, SOD3, NICN1, ARL11, TOX, NKG7, ZSWIM1, H2BC21, STAC3, BANP

Column: pcbi.1010761.s009.xlsx-Endo_GEMs-V5103
Genes (25): KYAT1, RECK, ZNF395, SLAMF7, SMCR8, FXYD6, CHI3L2, KLRB1, TRIB1, TMEM164, PLBD1, ZNF76, POSTN, INTS3, CNST, LPCAT1, THBS2, NFKBID, AMPD3, BRICD5, TMEM100, HIRA, FGFBP1, HILPDA, CCL20

Column: pcbi.1010761.s009.xlsx-Endo_GEMs-V5104
Genes (23): SLCO3A1, NBEAL2, MAL, ITGA4, ARMH3, BEX5, TIPE1, SLC25A40, DENND11, LY86, IKZF2, RFESD, RGS18, TIAM1, PIBF1, BCLAF3, IRAG1, SRCAP, IL21R, PCED1A, IL18R1, ZNF552, SMKR1

Column: pcbi.1010761.s009.xlsx-Endo_GEMs-V5105
Genes (22): FAM24B, EMILIN2, CEP85L, ZNF432, ZSCAN5A, SULT1A1, PTPN22, AFAP1L2, SULF1, PDE1B, S100A6, CCDC146, ZNF700, CES1, DENND5A, ANKRD42, ZNF582, PPP1R14A, TNNT1, LRRC8D, ITGAE, IRAG2

Column: pcbi.1010761.s009.xlsx-Endo_GEMs-V5106
Genes (27): PLEKHG3, IL10, ZNF184, GPR160, ACRBP, ZNF429, PAQR7, FKBP15, CCL5, TANGO2, GPR183, PTP4A3, DRC12, LRRC15, APOBEC3A, KIR2DL1, SCN9A, SCG5, ZNF792, PPIF, CEP128, H2AC25, SLCO4A1, FUT8, MX1, NBPF20, MTFP1

Column: pcbi.1010761.s009.xlsx-Endo_GEMs-V5107
Genes (24): ALDH1A1, ARID2, CCNB2, ALOX5AP, SLC11A1, ACCS, CLEC11A, GPR65, HNRNPLL, RNF135, ZNF362, CXCL13, PTCH2, PPP1R12B, C2CD2L, SERPING1, UBASH3B, ANKS3, LETM2, DMXL2, COL9A3, EPCIP, BCDIN3D, SLC16A4

Column: pcbi.1010761.s009.xlsx-Endo_GEMs-V5108
Genes (24): TMEM176B, TRMO, TRIM41, CIPC, PCOLCE2, CPA3, MAP3K14, SLC2A1, RAB9A, DBF4B, LRCOL1, CRABP1, ABI3BP, ADAM12, ALDH1A1, MFAP5, ALG11, VMO1, ZNF277, KCNG1, FAS, ITPRIPL1, APOL1, ING1

Column: pcbi.1010761.s009.xlsx-Endo_GEMs-V5109
Genes (24): SERPINF1, CCDC141, ZNF703, NLRP1, ADGRL2, DCAF1, TBC1D25, SLC38A9, PLXNA3, CD300A, MYL11, SMAD9, FAM184B, ZFAND4, TNNT1, ZNF671, PLBD1, RLN1, TREM1, ZNF862, DGKE, LRG1, UBXN2B, ZNF296

Column: pcbi.1010761.s009.xlsx-Endo_GEMs-V5110
Genes (26): RRAD, LLGL2, STAM, CD8A, JMJD6, TMEM86B, ZNF568, SLC17A5, CPLX1, ZNF420, GALC, SLA2, EPHA4, ZNF345, C18orf32, FCMR, KCNE1, KCNJ8, CWF19L1, CNNM2, FRMD3, DBF4B, KICS2, DCAF1, CFD, MTM1

Column: pcbi.1010761.s009.xlsx-Endo_GEMs-V5111
Genes (20): FAM184B, CSF2RA, PTGDS, ING5, HAS2, ERO1A, SHTN1, ZNF211, USP7, KRI1, RPTOR, GKAP1, ALDH1A3, B3GALT4, DYRK1B, ZNF280B, ARSG, TFPI2, SLC30A4, TTC12

Column: pcbi.1010761.s009.xlsx-Endo_GEMs-V5112
Genes (25): SEL1L3, GOLGA8B, PFN2, ZNF799, MYL9, SPINT2, P2RY11, DNAJC27, HMGCS1, SLFN13, FSD1, HCAR2, ZNF331, IRF8, SIGLEC10, CD302, TAMALIN, COL6A3, THEMIS, KRT16, KDM1B, CENPF, GJB6, PCDH17, CCDC102B

Column: pcbi.1010761.s009.xlsx-Endo_GEMs-V5113
Genes (21): ZSCAN26, ITGB2, RELCH, PATJ, ZNF665, MYH11, FANCA, RHBDD1, SPRR2D, LDLR, KCNE1, MAP2K6, PARP16, PAPPA, KCNE3, PDE4A, ALDOC, CKS2, EBI3, GCNT4, NEXN

Column: pcbi.1010761.s009.xlsx-Endo_GEMs-V5114
Genes (23): SLAMF7, C5orf22, LAMA3, SLC35E2B, MICAL2, EGLN3, ABCD1, DCAKD, EAF1, S1PR3, UTS2, MYBL1, SESN2, CLEC4A, AGO4, STAM2, PTCH2, ZNF865, COL17A1, SLC16A4, ZFP90, LYVE1, AOAH

Column: pcbi.1010761.s009.xlsx-Endo_GEMs-V5115
Genes (26): N4BP2, CCSAP, MYBL1, ARSG, ZDHHC7, SPOCK2, CCNB1, RAMP1, CSTA, TNFRSF18, MROH8, POLR2J2, NBPF9, C11orf21, SMOC2, RFLNB, ADAMTS6, ARMH1, ASPN, SKIC2, NLRC3, CTBS, OSGEPL1, ACSL1, ZNF557, PIBF1

Column: pcbi.1010761.s009.xlsx-Endo_GEMs-V5116
Genes (26): NCF1, APLN, ACYP2, PARP8, FCAR, COX18, CD14, CAMK2G, POLG, CPVL, LPIN2, FCRL6, GPX1, TVP23C, TRIM66, CCR10, LRP3, JAG2, PAQR8, DUSP14, ASGR1, TET3, PRKCA, DERL3, CLIP4, CATSPER2

Column: pcbi.1010761.s009.xlsx-Endo_GEMs-V5117
Genes (24): CCL23, GSPT2, CATSPER2, TNFSF13B, ZNF589, ATF7IP2, IPMK, ZNF319, RAB20, PEX1, AMT, POU2F2, ELF3, IL2RB, LRIG2, CEBPA, LIPT2, PMAIP1, MMP13, GNG2, DPF3, BLVRB, EDN2, SOSTDC1

Column: pcbi.1010761.s009.xlsx-Endo_GEMs-V5118
Genes (24): BCL9L, RGL4, RFX5, ARSB, CPM, SLC31A2, ULK3, LTA, ZNF182, NABP1, CDHR3, ENPP4, AGAP4, ZNF10, FAM24B, SLC16A4, PSAP, SLC38A12, MMAA, POLRMT, KLF8, ZMYM6, SETBP1, PLIN2

Column: pcbi.1010761.s009.xlsx-Endo_GEMs-V5119
Genes (24): ZNF682, SQLE, GDPD1, SLA2, ANPEP, CXCL17, DDIT4, CPVL, BATF3, TARS3, STK36, PF4, TACC3, EMP2, NBPF20, ZNF324, WHRN, VPS13D, KIF5C, HAS2, IL24, ZBTB16, ZNF142, EDN2

Column: pcbi.1010761.s009.xlsx-Endo_GEMs-V5120
Genes (26): SECTM1, ZNF813, CD69, OTUD3, MEPCE, FXYD6, RASSF7, CPPED1, CMTM2, DEPP1, ARMCX5, CMTM8, WDSUB1, ECM2, MAFK, ANKRD35, SERPINI1, EEF1G, ZG16B, PLBD1, ASPN, VEGFA, SLC9A6, FAM228B, LIF, PTGER4

Column: pcbi.1010761.s009.xlsx-Endo_GEMs-V5121
Genes (24): PAEP, SNAI2, BACH2, SLX1A, OSCAR, CLDN10, PARP10, RNF169, CA5B, PRMT7, SLC16A13, CD83, STS, KCNE3, AGTPBP1, TAGLN, HDDC3, DAGLB, KLHL18, MCF2L2, ARRDC4, FRYL, CHML, LMOD3

Column: pcbi.1010761.s009.xlsx-Endo_GEMs-V5122
Genes (21): FOXK2, JAM2, ITPR1, PDE4A, CENPW, LAIR1, ZNF550, INTS1, NDRG2, HACD4, PCIF1, RBM34, RGS5, DIRAS3, GATA3, GALNT6, TTC12, LRRC69, EIF5AL1, OXSR1, PROSER3

Column: pcbi.1010761.s009.xlsx-Endo_GEMs-V5123
Genes (27): LPIN2, NAA40, RBP7, ZNF568, RGL4, RAB27B, BLK, CD96, AP1S2, GPX1, PTGER2, NFKBIA, KLHL36, UNK, F8, SLC7A7, TTLL4, LIN7A, CENPF, CYBRD1, ACTC1, LAIR2, ZNF549, SLC7A5, TMEM86B, SPNS2, CTLA4

Column: pcbi.1010761.s009.xlsx-Endo_GEMs-V5124
Genes (23): MCOLN2, BCAT1, SCN9A, MICAL3, SNX22, RAD54L2, ERRFI1, TRIB3, ZCCHC24, ACADSB, ZNF439, GMIP, UTY, ELAPOR1, GNG2, SAP25, KRTDAP, TRAF1, FHIT, PTGDS, FAM184B, ZNF317, NEXN

Column: pcbi.1010761.s009.xlsx-Endo_GEMs-V5125
Genes (25): PRKAR2B, BICC1, GKAP1, GGA3, VAV3, H6PD, ZNF786, FAM13B, TTYH3, PAXIP1, ZNF780B, TACC3, DNAJB1, C2orf42, MYL1, STAG3, CREM, IFI44, NPPC, KCNN4, ZNF540, SIRPB1, NAP1L5, VAMP1, TMEM158

Column: pcbi.1010761.s009.xlsx-Endo_GEMs-V5126
Genes (23): KRT16, PHLDB3, CDC20, KCNE1, RGS1, FST, INTS4, CD160, SNIP1, SYNJ1, JAK3, LRRC2, GPD1L, MMD, EPCIP, PRELP, EIF5A2, ZNF570, ERMAP, GTF3C1, TNFRSF11B, CENPB, WHRN

Column: pcbi.1010761.s009.xlsx-Endo_GEMs-V5127
Genes (26): ZNF880, BCOR, HIPK2, FBLN1, IRAG1, ZNF875, SLFN11, SRBD1, TMEM106A, MMP17, LSR, CCDC191, HPGD, PDZK1IP1, MED26, YLPM1, ZSWIM4, TIPARP, CBFA2T3, JAML, CALHM6, ITGAX, NLRC3, GCNT4, BANK1, HSD11B1

Column: pcbi.1010761.s009.xlsx-Endo_GEMs-V5128
Genes (23): FBXO32, TGFA, RNFT1, SHTN1, LY6K, SLC6A6, AHNAK2, ARSA, SMARCD3, PLA2G6, TMOD1, TMEM244, ZNF395, CD79B, SCT, ZNF611, CUL2, FCGR1A, NEU3, ZNF136, SLC25A20, COL10A1, IDNK

Column: pcbi.1010761.s009.xlsx-Endo_GEMs-V5129
Genes (25): SERPINI1, CHMP7, ZGLP1, FOS, NUAK1, ZNF284, RLN1, GPR183, SERPINB8, AFF1, CDH23, FICD, ZNF354B, SLC24A4, ZNF383, GPR146, WNT5A, CCND2, ZNF18, ZNF234, METAP1D, FOLR3, SLC8A1, THEMIS, ZSCAN25

Column: pcbi.1010761.s009.xlsx-Endo_GEMs-V5130
Genes (27): PRRX1, KLHL8, CA13, EGLN3, RAD51D, CD5, ALDH1A3, NRG1, ZNF793, THAP5, CCL19, MMP10, ZNF143, CCR4, NPHP3, LY6D, ZNF329, CPM, ZNF280C, GCNT2, ARMC7, ZFYVE26, SERF1A, CSTA, CDC20, ANGEL2, RYBP

Column: pcbi.1010761.s009.xlsx-Endo_GEMs-V5131
Genes (22): LY6D, GPM6B, C11orf71, ZNF687, CHFR, DDHD1, BTG2, UBE2S, SH2D1A, PAQR7, ZNF665, PAQR6, ZNF585B, UNC119, NOTCH2, ZNF776, WDR27, RAB37, AGR2, PRR5L, TACC3, TMEM120B

Column: pcbi.1010761.s009.xlsx-Endo_GEMs-V5132
Genes (22): ZNF25, PDIK1L, BTBD9, PRDM1, IL2, SLC16A4, ADCK1, TMF1, TENT5A, ZBTB41, SLFN12, GOLGA8B, ZBTB24, CYTH3, CARF, DCP1A, OAF, RAB11FIP2, GOLGA8A, KIAA1958, GPRIN3, PCNX1

Column: pcbi.1010761.s009.xlsx-Endo_GEMs-V5133
Genes (27): COL7A1, CYTL1, SERPINB2, DZIP3, CNOT6, GLMN, AMPD3, ZDHHC2, LAMA3, DEFB1, COL17A1, DENND3, PLXDC2, DOK3, ASCL2, ARL4C, MYBL2, ZBTB16, TNFRSF18, ZNF222, VMAC, OTUD1, CCDC88B, MAD2L1, PMAIP1, PIK3CG, MNDA

Column: pcbi.1010761.s009.xlsx-Endo_GEMs-V5134
Genes (23): TMEM135, SIPA1L3, EPHA1, ACOT4, C1R, SEMA4F, TPD52, GLMN, GOLGA8B, FMOD, CLEC10A, KRT17, VILL, SELE, IL17RB, CATSPER2, DAPL1, ZC3H12D, ZNF296, STEAP1, ABI3BP, TMEM158, GPR155

Column: pcbi.1010761.s009.xlsx-Endo_GEMs-V5135
Genes (24): SLC16A6, IRAG2, BRD1, KIF20B, H3-5, CCL20, CA9, PRDM15, N4BP2, DUSP2, PECR, RPTOR, HP, LAMB3, ZNF678, GKAP1, NUAK2, USP28, CXCL1, CD226, RAMP1, IL32, PGAP1, TPD52

Column: pcbi.1010761.s009.xlsx-Endo_GEMs-V5136
Genes (22): SGTB, TOP3A, ATF7IP2, IRAG2, RAP1GAP2, ZEB2, C21orf91, TIGIT, TFR2, MAP3K5, HNMT, THBS2, CYSLTR1, CLEC10A, ALOX5AP, SMIM43, KRT13, NLRP12, ARL14EP, ZNF282, GPATCH1, NUP210

Column: pcbi.1010761.s009.xlsx-Endo_GEMs-V5137
Genes (23): FXYD7, LILRB3, XCL2, TNFAIP6, ERCC5, CENPL, TEP1, CYB561D1, GAN, RXRA, CHKB, MT1M, LST1, CALCOCO1, S100A12, TM7SF2, ID4, PRR5L, NLRP3, CCDC7, CD8B, CRTAM, TAF4

Column: pcbi.1010761.s009.xlsx-Endo_GEMs-V5138
Genes (21): FIZ1, CHIC1, ATP10A, CCDC3, PRR5L, GEM, PABIR3, RHBDD1, CKB, GMEB1, ARSG, USF1, YY2, AGAP4, PARD6A, POU5F2, MRTFB, PLCXD1, SYT5, KCNK5, CDKN2C

Column: pcbi.1010761.s009.xlsx-Endo_GEMs-V5139
Genes (25): ZDHHC18, INPP5B, FMO5, SPRR1B, ZNF331, LRRC7, CD40LG, CDK1, UNC119, CRACR2A, NMUR1, RNASE6, ZNF248, FBP1, MORC3, ACE, ATP6V1E2, RNF19B, LIPE, TMEM154, CLIC3, SELL, LY6K, CMPK2, HNMT

Column: pcbi.1010761.s009.xlsx-Endo_GEMs-V5140
Genes (24): NFE2, SERPINB9, CATSPER1, SUGCT, TWIST2, MPP1, S100A8, GXYLT1, SLC10A7, PLA2G6, SERPINB8, KLHL6, PIP5K1B, RBP7, ZNF493, LETMD1, ZNF284, ALOX5AP, ARAP2, HSF4, PIGM, SKIC2, TAF6L, TSHZ3

Column: pcbi.1010761.s009.xlsx-Endo_GEMs-V5141
Genes (22): CLDN3, CMTM4, LILRB3, MRGPRF, ERAP1, BCAS1, THEMIS, MAOB, ALG11, EHBP1L1, PHLDA2, MAN1C1, FAM8A1, ELAPOR1, ZNF14, POLI, DPEP2, EDEM1, TEPSIN, STAC3, KAT7, OAS1

Column: pcbi.1010761.s009.xlsx-Endo_GEMs-V5142
Genes (21): WDSUB1, TIGIT, EMILIN2, CKB, CSF2RA, PPP1R14B, SPRR1B, H2AC25, PIK3CD, DNAJC27, CLEC7A, TRIM58, ARK2C, H2AC20, ADCK1, WAPL, H3C10, HSH2D, PHLPP2, MMP13, CHML

Column: pcbi.1010761.s009.xlsx-Endo_GEMs-V5143
Genes (24): ZNF787, H4C8, ZNF566, TDO2, CCDC88B, RGPD5, ADAM12, BCAM, SDR42E2, GDPD1, ZNF699, CEACAM21, TYROBP, AKR1C2, ATP10D, PIGA, HEATR3, PTAFR, EMB, MKI67, DDX60L, UBR3, FAR2, LIF

Column: pcbi.1010761.s009.xlsx-Endo_GEMs-V5144
Genes (24): CCDC7, GBP1, MOB1B, KCNJ2, EGR1, MAOB, EPS8, KLF5, DENND2D, SPRR3, THBS2, MMP23B, TNFSF15, ARSA, RASSF2, PF4, SPSB2, EGLN3, INSL3, DOT1L, RASGEF1B, INPP5A, AKR1C2, DLG4

Column: pcbi.1010761.s009.xlsx-Endo_GEMs-V5145
Genes (26): BCAT1, INAFM2, KLHL3, IL32, ALPL, GMFB, KLHL12, ATP1B3, DIO2, GAB2, RBP5, NEMP2, DENND2C, MED16, DGCR8, KLF5, RASA3, KLHDC1, SYNGAP1, MUC4, SMIM22, ZNF275, PHLDA2, MMP25, HSPA1A, KCTD21

Column: pcbi.1010761.s009.xlsx-Endo_GEMs-V5146
Genes (25): LCN2, DDIT3, NEXN, PAK1, LRP3, MAN2A2, LMTK3, ATP11A, ZNF284, GDPGP1, FUT4, ZNF317, FXYD3, P2RY8, SOCS1, RNF103, BTBD9, SMIM8, FBXO42, HHAT, SNIP1, PCLAF, CYB561D2, SERPINF1, S100A7

Column: pcbi.1010761.s009.xlsx-Endo_GEMs-V5147
Genes (26): NEU3, CPM, HDAC4, H3C10, SSBP2, CXCL17, SDC4, GIMAP7, ZNF665, STX17, FAM184B, CYP1B1, SFRP4, SLC6A16, MX2, SH2D2A, LYZ, BCL2, CCRL2, TENT5C, TRIM35, PNP, SNX18, CR1, ADGRE1, MUC1

Column: pcbi.1010761.s009.xlsx-Endo_GEMs-V5148
Genes (25): CXADR, ZNF329, ACP5, CD28, KCNK5, DIRAS3, GALC, VPS9D1, NAA30, ZNF48, S1PR5, RABL2A, GTF2H2C, IDO1, TOR4A, ZNF683, SLC16A6, MASP1, GRAP2, FXYD6, CCR7, ATG9A, NEK8, NPL, PRR7

Column: pcbi.1010761.s009.xlsx-Endo_GEMs-V5149
Genes (25): APOBEC3F, RBP5, ZNF398, TYW1B, TXN, MFGE8, EDEM1, CEP162, ZBTB48, ANKRD49, ACAA2, CDH23, ZNF384, APOC1, GALNT7, SLC9A8, DOT1L, ALDH3B1, ZNF546, FAM13C, MPZL2, PDE6G, ASB7, SNTB1, LY6D

Column: pcbi.1010761.s009.xlsx-Endo_GEMs-V5150
Genes (24): FBLN7, PYROXD1, PID1, NCOR2, FHL1, ERRFI1, ZNF417, RNASE2, IGFBP3, ASPM, RPS3, R3HDM2, APBB1, DGAT2, PPP1R3E, SPATA20, GABRP, RMDN2, PLAUR, ZNF284, IRAK2, RPS29, KIAA0825, CDK1

Column: pcbi.1010761.s009.xlsx-Endo_GEMs-V5151
Genes (25): PABIR3, FRYL, TMEM260, PATL2, PELI2, ATP7A, ZSCAN26, CDA, AGO4, ZNF611, YJU2B, RBP5, MTO1, EPCIP, KLRG1, CHN2, CLDN1, C11orf71, PF4, ZC2HC1C, PPIF, ITGAX, CCSAP, SDR16C5, ALPL
